Paper: PMC8417405
Source: Rummagene, which extracts columns of genes from supplementary tables. Genes are given as human symbols even where the study used another organism, and not in the table's order.

Column: Data_Sheet_1.docx-2-GENE
Caption: literature and pathway libraries. Main protein classes shown on Figure 2 are annotated in **Supplementary Table 3**  Main protein/metabolite classes shown in Figure 2 in the text  Click here for additional data file
Genes (35): GHR, IGF1, NFKB1, IGF1R, PPARGC1A, TGFB1, PIK3CA, FAS, FOXO3, NFKB2, HIF1A, CDKN2B, TP53, TSC2, SIRT1, PRKAG1, PTEN, MYC, PRKAG2, CDK6, PIK3CB, FOXO1, PRKAB2, CDKN1A, TGFBR2, CDK4, AKT1, BAX, PRKAA1, CDKN2A, PRKAA2, BCL2, ATM, KL, RPS6KB1
